Source: Rummagene, which extracts columns of genes from supplementary tables. Genes are given as human symbols even where the study used another organism, and not in the table's order.

Genes (13): KDM5A, LARP4B, HRAS, IKBKB, SDHA, CACNA1D, RB1, CCNE1, U2AF1, FGFR4, MYCN, HIF1A, ARID1A
Column: ijms-24-10823.pdf-4-Gene

Genes (13): POLE, NF1, LRP1B, RAD17, BAP1, PTEN, PBRM1, FANCA, LATS1, RAD51B, LATS2, MAX, TSC1
Column: ijms-24-10823.pdf-4-Gene_1

Paper: PMC10342103
